Paper: PMC10799346
Gene lists read by software from the paper's tables and supplementary files (Rummagene). Names were converted to human gene symbols, whatever the organism studied; row order is not kept.

Column: fimmu-14-1338244.nxml-Table_3-Gene_name
Genes (6): MSR1 CD86 IL4I1 CD163 MRC1 ITGAM
